Paper: PMC5454839
Source: Rummagene, which extracts columns of genes from supplementary tables. Genes are given as human symbols even where the study used another organism, and not in the table's order.

Column: ijms-18-00926.nxml--Gene_and_Primer_Type
Genes (7): CASP3, CCND2, CYP19A1, RPS7, STAR, TP53, XIAP
